Source: Rummagene, which extracts columns of genes from supplementary tables. Genes are given as human symbols even where the study used another organism, and not in the table's order.

Genes (8): C12orf57, C2, C3, C4A, C5, C6, C7, C9
Column: fcell-08-00800.nxml--Patients
Caption: ten patients treated for severe intracranial hypertension after traumatic brain injury (Zhang et al., **2**)  Clinical features of the non-epileptic controlsClC2C3C4C5C6C7C8C9C10

Paper: PMC7578367
